Gene lists read by software from the paper's tables and supplementary files (Rummagene). Names were converted to human gene symbols, whatever the organism studied; row order is not kept.

Genes (10): RB1, KRT8, ACTB, AKT1, ERBB2, CDK2, AKT3, AKT2, PIK3CB, RAF1
Column: 7832376.f1.docx-0-Gene
Caption: Supplementary Materials include a file with details on primers and probe sequences used in the study and the description of results which are recalled in the manuscript. Supplementary table 1: primer and probe sequences. Supplementary figure 1: box plot of AKT2 (A), AKT3 (B), and PIK3CB (C) mRNA expression levels (ratio of threshold cycles) by tumor grade (Kruskal-Wallis test). Supplementary figure 2: box plot of AKT1 (A), AKT2 (B), and AKT3 (C) mRNA expression levels in breast cancer tissue (red box) vs normal mammary gland (grey box). “∗” indicates statistical significance (p < 0.05). Supplementary figure 3: box plot of AKT3 (B) mRNA expression levels (ratio of threshold cycles) by the development of later relapses during the follow-up period (Kruskal-Wallis test). Supplementary figure 4: age-adjusted Kaplan-Meyer survival curve of AKT3 expression in ER- and PR-positive patients, irrespective of lymph node involvement. Gene expression was dichotomized in low expression and high expression with respect of the median value of AKT3. The graphs of the survivor function were adjusted to the mean age of patients (46.9 years). CSS: cancer-specific survival (p values on the graph refer to log-rank test). Supplementary figure 5: representation of genomic alterations in breast cancer with respect of the genes involved in our regression analysis  Click here for additional data file

Paper: PMC6875411
